Paper: PMC5068885 (part 1 of 2)
Source: Rummagene, which extracts columns of genes from supplementary tables. Genes are given as human symbols even where the study used another organism, and not in the table's order.

Column: tp2015214x6.xls-commonDiseases-Table_S6_Commonly_differentially_methylated_genes_loose
Caption: Click here for additional data file
Genes (1261): ERF, ARHGAP27, POU2F1, COL26A1, ARRDC2, SUPT16H, ATP11A, CTIF, EIF4E2, PARG, TMEM70, CENPH, NSD3, EPS8, PMP22, ZNF776, PRR12, AFF4, PRDM10, ABI1, DNAI4, FKBP1B, LPCAT4, RORB, INO80D, DIRAS1, MDK, FOXF2, SLC29A1, MAP3K12, PUF60, PTPN12, RHEB, HMGA1, DCAKD, RIN3, ZNF853, CKAP4, MTERF3, NAGS, ZNF331, MICU3, MRPL30, STK39, SLC38A10, TMEM204, MAN1C1, PERP, SUPT6H, ZFAND2A, ALCAM, GALNT9, ELK4, RORA, EIF4EBP1, PRDM8, RHOU, ZNF587, RSRC2, ZFTRAF1, RAF1, LZTS2, ZFP91, CYP1A1, DDHD1, PHF12, NOVA2, MTURN, SAP30, ADAP1, PNPLA7, PDZD8, ZNF789, RAI14, BRWD1, SELENOO, TBX2, SPRY1, NUFIP2, ZFHX3, OPRK1, MIA3, PHYHIPL, POLR2J2, NDUFV2, UNC5C, LRIG3, VEZT, ADCY9, TARBP2, CCNE2, PHF21A, INKA2, PLPPR3, ZNF296, PPP1R37, CES2, SIDT2, ACAT2, MAFK, TEX10, FAM153A, NRBP2, CSPP1, TMEM121, LEPROT, FGD6, TTYH2, STPG4, DUSP15, FKRP, CPT1C, LMBR1, BLTP3A, PPM1A, XBP1, CSNK1E, COL9A2, SLC16A10, RAPGEF1, LTBP1, RPS28, NAGK, CADM1, AIMP1, MLLT11, FERMT2, PDGFB, LTAP1, CAMKK2, COL8A1, CTTNBP2, SDF2, DOK6, OGA, ANKRD44, TSPAN33, AUTS2, CREBBP, ACADM, ZNF280D, PSMC3, FAM167A, ATP2B2, DNAJC3, HDLBP, SEC22B, DENND4B, LRRTM1, HTR6, TP53, C2orf76, SNX30, RSPH3, PPP2R5C, SLC26A11, RER1, KIFC2, ZNF618, MTMR7, PACRG, PCF11, VTN, RABL6, CHD7, HSPB8, KCNB1, PCBP2, BMI1, RUBCNL, CES4A, LGI4, PRKAR1B, WDR27, KNTC1, ANKRD36B, RBM27, ZDHHC17, CAMK2N1, CDKN2D, DOCK10, SVIL, RCBTB1, SMPD2, GPT, B3GNT2, FUT5, SNRPN, MAPKAPK2, MEF2C, DIXDC1, ARHGAP39, PLEKHA7, XKR8, CDYL, GULP1, JUND, C19orf47, BRD2, SRF, NT5C1B, SUGP2, ADGRB3, ZNF354B, ANKRD34A, MYADM, HRK, RNF144A, TMEM177, CDH2, NDUFA7, UNC5A, MGME1, RGS12, ZNF83, FLI1, EFNA1, DENND2B, SLC25A25, C1orf21, MAP7D1, RGL3, KCNMB3, TMC6, GPR68, LUZP1, SPEG, BHLHE41, DPY19L3, EXOC2, NRXN1, VASN, RAVER1, PDGFA, NUP42, UBAP2L, CACNA1G, AP4E1, SPATA1, TMEM63A, SOCS2, MDGA1, CACHD1, NFAT5, CSMD2, TEKT4, CYS1, RBFOX1, HTRA2, FARP2, TAF4, SYNJ2, CDK2AP1, PRKAR1A, CCND2, MYO15A, LY6E, FAM13C, DGKZ, HOXD1, GNAO1, FBXO11, OLFM1, JAG2, AP2A2, DLL1, MTSS2, CLSTN1, PUS7, CEP72, RGMA, TMEM256, ABHD15, HNRNPUL1, FAT4, SPMIP6, MIB1, GTF2A1, SGCB, NUDT1, DDX5, FAM168A, ZNF428, WRAP53, C12orf57, THAP1, TBPL1, AMPD3, PDCD6, CARM1, BOP1, CERS1, ST7, MMP21, APIP, SKIDA1, GRM7, SNU13, NDUFA11, RTN4RL2, PLEKHB1, PTGER1, REV1, RFX1, MOB1A, CALM2, SVOPL, BDH1, GAB2, RASA4, TINCR, HABP4, NR3C1, ABCG2, HEXB, FXR2, SP5, CADM2, TCF12, SATB2, SEPTIN5, AFDN, NOS1, DSE, PDCD6IP, KDM4B, UPP1, EGR3, SDF4, PROX1, CIAO2B, PIK3CA, ADAMTS5, HDAC4, THEM6, C1orf74, IMP3, GRAMD4, ANP32E, TNRC18, LEPR, EMX1, EDF1, TFAP4, ZBTB7C, TTYH3, IFITM3, MPDZ, PM20D1, DNAAF5, PIK3CD, SIX5, PABPC1, BCL2L13, NYAP1, POLD3, LGMN, TAFA5, SELENON, NPAS1, ZBED5, ESYT2, KIAA1586, CBX6, STAT5B, UBQLN1, KCNJ14, TMEM43, ANKRD12, ARMC6, RFPL2, MTCL1, PPP3R1, NFATC4, SLC22A23, DPYSL4, DYRK1A, AP3B2, KDM3A, TTC3, ZEB2, KPNA5, RNF149, B2M, MEIS1, TNNI3, RASSF8, ING1, ZBTB14, MRI1, ING2, UBR3, DBI, GADD45A, ZDHHC5, PYGL, RGS9BP, ZNF837, GLIS3, ICAM5, GLDC, KALRN, KDM4C, ZNF827, RMI1, SERPINB6, CXXC4, ZNF300, SLC1A6, DNAJC6, CELF2, TTC39B, TBCK, VSTM2B, DMC1, EXOSC4, NPIPB7, PHF21B, GAPDH, AKAP8, RAI1, SGCE, THBD, KRTAP10-4, ZFPM1, PIWIL1, CDKN2C, TYMP, SARM1, GTF2I, HIP1R, CD40, PPP2R2C, DGKD, GPER1, EFS, CBLN4, TCF4, SRSF5, TMEM119, PPFIA3, TFAP2C, CHST14, GABPB2, CABLES1, CABIN1, MAP7, ECT2, PHRF1, KMT2C, ZNF441, PTPN9, GAS7, PRR13, CDC42SE1, PHF19, SCLY, WNT1, CD82, TMEM170A, RPS6KA2, PDHX, TTLL9, NEXN, ZWILCH, TRIB1, FIGN, RAPGEF6, SRRM1, FBXL4, SEPHS1, ZFP64, RICTOR, PSMD11, RCC2, PTGR3, ADCK5, NGEF, IRAK4, INSR, RAB11FIP3, PFAS, CDH11, TIGD1, HMGN2, RDH10, YTHDC1, FKBP4, CDC42, AAMP, MN1, SMPD3, DBX2, NACC2, GFRA2, CRHR1, HLA-A, WDR97, DNAJB9, ZNF569, ZC3H6, WNT7B, CARS1, CHID1, ZBTB7B, ERP44, ZMIZ2, SMG7, DUSP16, PALM, MAD1L1, HDGF, BHLHA15, KBTBD11, SLC6A15, BCL3, RAN, ZHX2, RNF13, XRCC6, SIM2, ZNF232, KCNC1, ZC3H12C, GP1BB, BMP2K, ENKUR, MED16, NBEA, LTB4R, LYSMD2, ZNF347, TTC7A, WWP1, TRIM25, ARHGEF1, CDK6, WNK1, CPEB2, UBA5, GABRB3, PACSIN1, FHOD3, FBXO31, DMRT2, NCOR2, HMGB1, IFNAR1, YPEL5, SRRM2, ZMIZ1, EXOC3L2, IMPA2, KIF13A, SCARB2, KLF13, DUSP8, FST, IRF2, CRKL, LRRFIP1, GGNBP2, TDRD9, P4HB, EML6, ABCA3, ZDHHC14, SPSB1, BASP1, RUSC1, PHF13, DPP7, SPRED1, VARS2, HSF1, CDC7, ARHGAP45, SLTM, OTULIN, SERBP1, EIF2B3, ZZZ3, ZNF407, AMMECR1L, EIF4E3, TDRP, ZNF575, ACAD11, ZMPSTE24, KIF20A, PRKD1, SPPL2B, CPVL, ATP9A, PHLDB1, DLGAP2, KLF10, GSR, ATG4C, TFDP1, KANSL1, DHRS4L2, QKI, GSK3B, LTBP4, CDC123, KLF7, KCTD15, AUP1, ARFGAP1, FOXK1, EWSR1, POLR3GL, ASB1, QSOX1, TSC1, POU3F3, SIAH2, BZW2, RPS6KA1, TCF7L1, GMEB2, SNF8, ACTG1, ZNF20, NR2F6, ARHGEF10, FDFT1, VPS35, PDP1, NRP1, NFASC, TOR4A, MICA, SERPINB9, NIN, MIS18BP1, PKP4, IFNGR2, ZNF257, MAEA, AHDC1, EGLN2, GPIHBP1, PIGZ, CBLB, KLF2, ZNF524, PIGP, TPCN1, USP42, AVEN, LLGL2, ATP5MC1, CLIC4, CBX3, PCDHGA3, ITGB8, NDRG4, PFN2, FERMT3, DCHS2, NEO1, TPD52, KLHDC7B, ISYNA1, ZC3H18, MAPK8, PNKD, BMPR1B, ZNF550, PTCH1, ARRDC4, PUS7L, RNF169, LRRC3B, HNRNPK, PLCB2, COLEC11, ATXN2L, MICAL3, WDCP, LIG1, MYC, IRF7, ABL2, TMEM50A, RAB8A, KLHL29, CCDC57, CNNM3, CBFA2T3, POU3F2, ACAP3, RAP2A, STX1A, LTBP3, SERP1, LMF1, FAH, DIPK1A, LRP12, RPL7, VGLL4, RIMS2, DNMT3A, TXNL4A, GCGR, DAAM1, TADA2A, CMTM1, LANCL2, SNURF, PRR15, RSRP1, TWIST2, DOCK5, SNX33, OSBPL1A, SEMA4C, PTPRD, PIK3R3, RGS17, EPB41L1, RPF2, C2CD2, DUX4, EEIG1, IL6ST, PPP2R1B, GCFC2, SLC15A3, SLC30A7, KLHL8, TAOK3, PTTG1IP, NFATC1, NSD1, ORC6, TP53I13, KDM2B, SLC2A11, FXYD5, NCOA7, ANKMY2, ITPRIPL2, EIF3C, RASGRF2, INSYN2A, SLC45A1, SNX5, SQSTM1, ANKRD27, FAM78B, MED13, SACK1H, SPTBN4, PTMA, KCNQ2, PAX9, PRKCD, PYY, CDC42BPB, CEP95, B4GALNT4, IRX6, WDPCP, VMAC, TMTC1, THG1L, DPY19L1, DNAAF9, BMP1, MEST, PRKG2, CYB561, RRBP1, PHOSPHO1, CLTC, BRSK2, NDUFS3, BACE2, PRKN, LSM14A, TTBK2, TSC22D1, LUC7L2, CRIM1, QRICH1, ZNF804A, AGAP9, DTX2, MYH7B, PLEKHA2, PITPNM2, PLD3, H1-2, EIF3CL, SNAP25, SMG9, ABHD14A, ANKRD13B, HEATR5A, ADD3, ATP11B, PTPRG, ARID1A, PER3, BICRAL, RAP1GAP, PDE4DIP, CCDC3, MATN4, FOXN3, PRORP, EP400, ZNF687, CCDC40, ABCC1, SLC46A1, ANKRD18B, KIF7, ELAVL3, SHC4, SPTBN1, GRIN2C, C2CD4C, NCOA6, RASGRP2, TEX30, ZFAT, SUMO3, TRPV1, WDR75, PIGQ, PEG10, DYNC1I1, PRDM16, HNRNPL, PLEC, EEF1AKMT2, RNF187, GPR75, PPP1R13B, H2BC18, RAB31, KCNAB3, SNX16, ID4, RBM39, SALL3, EPB41L4A, GNB1, FBXO33, HOPX, RTL6, FAM86B2, PRKCZ, AGRN, THAP5, PLSCR3, ZBED4, RHOQ, BPTF, GSE1, S1PR4, TMEM26, ZNF292, DNAJC5, ARHGEF2, MAP4K3, MAST2, KDM3B, KIF27, ANKRD10, SRP54, COXFA4L2, DIP2C, ZCCHC14, NFIC, GNG5, CYP2U1, RAD52, RPAP3, MTRFR, PDE4B, TLE4, CYP26B1, ZNF354A, ASAP1, WWP2, NTM, TTLL10, ADPRHL1, CTBS, RTKN, MFNG, C14orf119, ABCG1, GREM2, MPHOSPH9, RGS7, PTGFRN, CCDC88A, SLC43A3, STOM, TRIM4, TMEM200C, OST4, XXYLT1, ABHD3, SHANK3, CCND3, ACY1, OPTN, ACACA, FCGRT, POMK, FOXO3, SLC35F1, ARHGAP33, RHOB, MYRF, MAGI2, NXN, GAREM1, TIMP2, HNRNPA2B1, LPXN, FIZ1, KMT2A, RUFY1, MED17, MRPS9, USP10, UBXN2B, YTHDF3, ZNF217, LARGE1, NUDT5, CACNG2, NIFK, ELAVL2, ZNF706, DUSP6, FBXL7, ESRRG, LRP1B, TCF7L2, NKPD1, CHST1, HSDL2, TNK2, ZNF263, PHF14, ZNF516, DOCK8, KCNJ4, CHST8, CYFIP1, CSGALNACT1, SCN3B, AMOTL2, TNPO1, TLE3, LINGO1, LINGO3, SLC12A4, SLFN13, PPHLN1, CHN2, CASD1, PHLPP1, ZNF608, NOX5, MEGF10, ZBTB46, CYP51A1, JUNB, UBE2G1, MOV10, NDRG2, MIB2, LIMD2, FKBP15, FGF8, CNTNAP3, OSBPL11, DNAJC1, NCK2, ABR, FAM86B1, LMO4, IFFO1, MRM2, CHSY1, GDPGP1, EPAS1, IQUB, CCK, SOWAHC, PLK5, PRKACA, GALNT1, ZNF563, CHRNA4, FAM117B, TCFL5, SNED1, GSDMD, GPBP1, RNF208, NRG1, ANKRD36, JPH4, C8orf82, EXTL2, SLC1A2, IRF2BP2, JARID2, ZBTB7A, UBE2G2, CDC25B, AGAP3, STRN4, ACADS, RGPD2, UBTF, PTPN18, PELI1, GNPNAT1, RWDD1, MRPL28, CNTNAP3B, NUDT19, ZNF844, CAST, SGSH, FBXW7, DDI2, PLAGL1, MARCHF5, SGK1, LDB1, SOX8, FAM217B, HELZ2, MLH3, PGAP4, PRKAG2, YY1, PDS5B, LIMCH1, MDGA2, NMRAL1, FXYD7, FGFR1, CHD5, LBX2, FKBP9, ANKS1B, HSPA4L, SESN3, CCNL1, KCTD2, STK25, HES1, FZD5, SDHAF1, RASAL2, IQSEC1, ELF2, RMND1, DENND1A, LPCAT1, PPP1R26, TMEM170B, SOX11, DEUP1, GPR75-ASB3, TCAF1, TRAPPC5, NAV1, GFRA1, COLGALT2, CPEB3, AMD1, SMAD3, HMOX2, SMIM14, ARRDC3, KDM2A, CDH22, ACIN1, THOP1, PPP2R3C, ANKRD50, HTRA1, RGL1, RYBP, DYNC2I1, ZNF43, SLC16A3, LARP1, CERCAM, TIA1, TXNDC5, CLCN7, GCNT2, PLPP7, TRAM1, VPS54, RWDD2B, RNF113B, MAP3K5, CIMAP1B, PLXDC2, TRAPPC12, TLK2, FOXN2, PFKP, SH2B1, GATAD2A, NCLN, CAMSAP2, DAGLB, GPR27, MOV10L1, PARP14, NCEH1, BRF1, CTC1, UGCG, PPIL6, CAMKK1, RNF135, MCL1, DENND5B, C2CD5, PIP5K1A, NCOA2, CDK12, POU3F1, RUBCN, SERTAD2, HES6, GRB10, NECAB3, SEPTIN10, CNOT3, FOXC1, WNT4, FNDC1, MYBL1, GNB2, TUT4, PIAS4, ATXN2, DPP10, TRAPPC9, MIER1, SH3PXD2A, TPM3, FBLN1, RRP1B, SUN1, NFKB1, BHLHE23, BICRA, UMODL1, ALOX15, CENPB, TNPO2, GPR37, PTGER3, PLXND1, RPSA, KIRREL1, SEPTIN9, DCPH1, RASL12, LYNX1, ESRP2, DISP3, ZNF155, CYRIB, GSN, NCOA3, ANKRD30A, ZNF619, CNTFR, EFR3A, LHX5, HAPSTR1, PAX6, MSRA, SBF1, DDX41, SP3, ASH2L, USP45, KBTBD13, HEY2, BRD8, RFX4, UBE2E3, NFIX, NXPE3, INVS, TRERF1, ARHGEF18, CCDC190, MND1, ZNF256, TOP1MT, SERTAD3, KLHL33, MORN1, EMX2, MSL1, LRATD2, TACC1, MIDEAS, SEC16A, ST8SIA4, ZHX1, H1-0, PKDCC, FAM47E, WAC, ZBTB16, FAM53B, CRACR2B, BCL6, PFKL, IL11, CSPG5, HAUS6, SBNO1, RPS6KA5, ENAH, RHBDD3, GNAS, BAMBI, MICALL2, KANK3, ENPP4, INTS10, ABHD14B, CFAP251, POLR2M, NIPSNAP3A, ECI1, ZNF703, DESI1, TENM4, FOXP1, IPPK, RABGEF1, ACTN1, FAM110B

Column: tp2015214x1.xlsx-Hoja1-Unnamed_4
Caption: Click here for additional data file
Genes (842): GLDN, MRPL2, IFI35, ZNF860, STAR, TPI1, LGI2, RHBDF2, PSMD13, SLC27A6, RAB37, LEF1, YPEL5, PREX1, SLC25A13, PAM, WIF1, TBC1D2, FAR1, PRKAB2, METTL18, AMIGO2, PDGFA, TNNT1, EIF2A, MAFB, SMYD2, PCDH17, PLEKHB2, ARHGAP29, ATP6V0B, BPNT2, NBEA, GNA15, RERG, RAB26, AAGAB, MAP7, CA7, STMN3, TXLNB, CPLX2, C12orf75, PCGF1, ENO2, KRTAP12-2, TRIM47, LAYN, STEAP3, MGST1, TGFBR1, PELI1, PPP2R3A, NDUFB3, SYNJ2, DUSP16, CCKBR, C2orf80, SYBU, GRM1, ENTPD6, ZNF83, LIF, MFGE8, LHX6, CNTN4, RBPJ, TMEM145, CCT7, SHMT2, MYO16, CACNB3, PPP1R12B, ZWILCH, DGKE, PCOLCE, JAK3, RNF19B, ARHGAP23, MAP3K8, CD83, MND1, CNTN5, RGS6, LMTK1, GADD45B, PACC1, RSKR, FGF11, CCDC71L, DCAF4, SLCO4A1, MYBL1, TIFA, NFKBIZ, HIP1, MYO5B, ANKRD29, HPN, ZNF709, ATG12, PARP9, POP7, M6PR, ATP2B2, CYP7B1, TPMT, EEIG2, MAN2A2, SRXN1, GSG1L, NEFM, PSMC6, TIMM17A, DCN, FBXO34, FKBP8, CCNB1, GPD1L, AASS, SLC44A3, ZNF366, FIBP, ZNF652, PPP1R9A, ADM, CDK18, BRMS1L, BET1, ZNF577, HILPDA, RWDD2B, CDC7, CFAP36, UBL7, KLHL8, COMMD7, VASN, MTFR1, DOK3, SCD, CCP110, TGFBI, CHRFAM7A, EIF3L, SESN3, OSCP1, TMEM63A, PPP3R2, VWC2L, LMLN, HLF, HBEGF, SS18, EHD3, ADARB1, TMTC2, SPAG4, LACC1, CFAP52, SMYD3, ASS1, ZNF462, BYSL, THNSL2, MT1A, LDB3, PRMT5, LIN7A, MYO9B, PCBD1, ARID3B, TTLL4, PPP1R14A, PLEKHG1, JAM3, KLF12, KCNIP4, LMO4, RIBC2, IGSF3, EFTUD2, PIP4K2C, SPMIP6, YWHAG, ARRB2, CFAP161, ARHGDIG, CIMAP1B, KLF5, ZNF426, HIP1R, HOXC10, BMAL1, UBE2L6, CERKL, RELL1, KCNH7, ADIPOR2, DUSP26, MAL, SMAD9, GGCT, CDK20, LYSMD2, CTBS, RNF14, ANXA2, OPALIN, WNK1, LYPD6, RUVBL2, CTH, ITGB2, SPRYD3, FBXO9, CPNE9, SLAIN1, FMN1, FNBP4, NRBP2, KLF6, ASB2, UNC5C, FAM53B, GJB2, MYO1E, C11orf24, MAT2B, GJB3, PITPNM2, CACNA1C, TIMCC, FGFRL1, OSMR, ELMO1, RAN, GALR1, MDK, DBN1, CD14, CFAP206, PPARG, AKAP5, OS9, ATP11A, CLMP, SPTBN2, DNM2, XRCC6, PPL, UNC5D, GNPDA2, PPP2R1A, H1-4, GSTM1, ARHGAP21, PKP4, NCKAP1L, HLA-C, TNFSF10, TMED8, GAD1, PPP3CA, CCNE2, TUFT1, GABRA1, ADAM22, CAMKK2, CERCAM, SFXN3, CSRNP3, MED31, PRKCQ, PNMA8A, EDNRA, ALLC, SLC25A4, TSPAN15, TUBB2B, H2BC26, SUN2, SYCP2, SNAPC5, DCPH1, MCTP1, CCNF, NEK7, KIF13A, NLGN1, ZNF184, CITED2, DOCK8, DSTN, TGFBR3, GMFG, RARRES2, IL1R1, THRB, RGS11, DOK5, CFAP119, PNP, BEND6, GSN, TRA2A, BCAM, ITPR1, ATRNL1, CAVIN4, HEY2, RNASET2, RUNDC3B, IGSF9B, SLITRK3, EEIG1, LRP1, NUDT16, MRTFB, CCDC34, HPCAL4, CHCHD6, CNR1, PDIA6, EPHA6, SEC61G, ST18, BSPRY, ABITRAM, CYBA, TMEM38B, SLC19A3, FAM110B, YAE1, ITGB1, ABLIM2, DIP2B, NAAA, SIX1, GRHL1, PAPSS2, MX1, PPDPF, RFPL2, SPR, ZMAT3, TSPYL1, LRRFIP2, ALPP, PRKAR2B, RBP7, TNRC18, MFNG, MICAL3, HHIP, RFC2, PLPPR1, SIRT2, ZNF565, ETV5, DACT1, KLHL32, TCP11L2, YPEL1, CYB5B, ARSK, CDKN1A, MLF2, PTER, OSR2, HLA-DQB1, MT1G, CRABP2, FABP1, THG1L, TNFAIP3, SLPI, DLG1, CLEC4G, EEF1AKMT1, PCLO, GAL3ST1, LRRFIP1, PCMT1, MAP4K1, NPC1, TMEM87A, PLXNB1, CNDP1, SLCO1A2, KCNJ3, SELE, CTXN3, NXPH1, SRSF7, EIF4EBP1, WRN, GPR63, ADA2, CD300A, SLIT2, FAHD1, B4GALT6, CACNB4, NASP, FOS, ERO1A, SPATA13, PARP2, JAKMIP3, CDO1, FLI1, RTTN, RPL4, APOD, SIK3, NKTR, SIGLEC9, NRP1, RND3, NIBAN1, NME1, SLC6A13, NIPAL4, ABCC9, NFASC, ATG4C, IRAK1BP1, TANC1, ESRRG, CABP1, BAZ2B, BAG4, FARP2, ADSL, SERP2, RASL10A, SNCB, SLC31A2, ERBB2, KARS1, C1RL, TGFA, GALM, OLIG2, PTPN6, DNAJA2, OTUD1, CFL2, TSPAN33, FAM3C, C21orf91, INPP5F, C11orf87, TST, ANKRD36B, NCBP3, HSD17B3, PENK, SAE1, NELL2, AGA, DPCD, HOXA1, TJP2, PTCH2, CRIP2, TMEM165, AMPH, MTLN, SPTSSB, GGT5, RBFOX1, MSLN, NDUFS4, DLX5, RHD, RABEPK, DTX3L, FOXF2, SEMA6A, ELOVL1, LMNA, ERLIN1, HLA-DMA, SGK1, LTA4H, DPP6, RNF145, PIN1, SOCS3, SCN4B, RBMS3, TMEM229A, GCLC, SHTN1, DOCK2, TNXB, TPM2, DHCR7, LY96, DLX1, CD22, ARL6IP6, H1-3, PPM1J, PYGL, ARID5A, TSGA10, SLC6A6, SNRPA1, DOK4, ZNF880, DOCK1, VEZF1, RMND1, RNF130, FOSL2, MT1M, PDE6B, PSMB6, ATM, C1R, DCPS, FAM81A, DNHD1, STX8, HBP1, DNER, SERPING1, PTRH1, THUMPD1, ZNF304, CHD3, HERC6, SLC13A3, LY6G5B, AACS, CPXM1, SYT4, MAN1C1, SLC9B1, MTRR, LPIN3, PIP5KL1, ARHGEF25, SULF1, ANK1, PPP1R11, PEG3, MMRN1, CSF1R, NHP2, LDHA, MAP4K4, ING1, HNRNPA1, CCK, TRUB1, DLC1, HACD1, TEF, DLL1, SLC8A1, RPUSD3, ARL15, BNC2, CUEDC2, BUD31, NXN, SLC6A9, SLC25A23, ISG15, CCDC88A, HLA-F, LONRF2, EGR3, MAP3K6, MAG, PEX6, SEPTIN12, EFNA3, GBGT1, CHN2, DICER1, MBLAC1, SUMO3, ZNF208, XBP1, SLC1A6, STX18, LBX2, RSPH9, PARP11, GABRD, SEMA4D, CYP4F11, SLC16A6, NUDT2, FLRT1, PMP22, TGFBR2, ARHGAP32, HRH3, PLCL1, KCTD16, FGF12, VPS72, OR2K2, CD40, ZMAT4, IFITM1, KIAA1958, RHEBL1, FAM20A, SLC35D2, RIMS3, LY6E, SPINT2, NKX2-2, FLOT1, POLE3, GCNT4, HSD17B14, TMTC1, KCNE4, ERBB3, PTPRO, STAB1, CYB5D1, RELN, ACTR3B, OCIAD2, ZMYM5, EEF1A2, VAMP1, OTUD7B, FAM234A, SV2C, SFT2D2, KANK1, NGRN, LRIG3, EDNRB, METTL13, ELAVL2, HOPX, CLN8, MEGF8, LOX, EPOP, PAQR6, CTNNA2, RSPO2, PAK5, KLF4, PPM1E, PDIA2, LDLRAP1, SNCG, MYO18A, WHRN, ISCU, SVIL, LTBR, KRTAP10-2, CFLAR, ERBIN, BLVRB, GNAL, MCFD2, FBLN5, DYNC2H1, ANKRD30B, ITPKC, GK5, DNAJA4, TLR5, TRIM37, CDC42EP3, E2F8, FZD3, DYNC1I1, EFS, TEAD2, TF, NDUFV1, IGFLR1, SLC25A40, TMC6, CLIC4, TLE4, TET2, NAMPT, IARS1, HMGB2, CPNE8, NIPSNAP3B, BATF, CCDC122, EDIL3, ZFHX2, KCNJ14, ZFTRAF1, GABRB3, SERINC5, SCIN, ACAT2, PHLDB2, C1QTNF3, TESK2, FN1, PLOD2, WEE1, KLC2, TMEM182, SH3PXD2B, AP3M2, ALOX12B, ZFHX4, PITPNC1, SDF2L1, ACSS3, SAMD15, TLR4, EIF3D, PLEKHG5, NINJ2, KRAS, FAM32A, MEGF10, BBLN, GNG2, SEMA4C, OXSM, PIK3IP1, TMEM171, CACYBP, ATP6V1H, SDR16C5, CRYM, ARRDC3, POLR2E, NPY1R, SHISA7, SLF2, TMTC4, LGR5, CDK14, ABCA2, WDR46, ACTR3C, BHLHE40, CHST6, SOX2, SLC12A2, SERPINI1, CFTR, PLEKHG3, TGFB3, GRPEL1, EXOSC2, TMEM242, NIPSNAP1, NEK3, BOC, RPL41, CYTH1, NEUROD1, EYA2, ZNF532, PRKG2, SPATA20, INF2, MTFP1, HABP4, IFITM3, FBXO41, CNKSR3, SLC4A7, FAS, LGMN, GRM7, SOWAHB, DCUN1D5, ITGB4, MYOT, LAIR1, SLC26A8, FRK, NFE2L3, LGALS3, RASD2, MEF2C, UNC5B, PAQR4, RPL36, CORO6, EPSTI1, STRBP, NDUFB5, TMX4, HENMT1, ICAM1, H2AZ1, CDH12, TARBP1, DOCK10, PLD1, ANO4, CASQ1, FCHO1, UPF2, BEST1, CAMKK1, HLA-B, PCSK2, WIPF1, FLNB, HLA-DRB5, PRR5L, AVPI1, TTC39B, STARD9, TBC1D24, TSPAN8, TTC23L, IER3, FRMD4B, GRIN2A, CNST, HSPA13, HTR1A, RNF125, SNUPN, PCDH15, NFIL3, SLC30A9, ZNF461, GAB2, ACSL1, AGMO

Column: tp2015214x2.xlsx-Hoja1-Unnamed_4
Caption: Click here for additional data file
Genes (779): JAKMIP3, CLXN, ANO3, SNAPC5, CSE1L, CPNE4, NELL1, PIP4K2A, BNC2, CA14, SCG2, FGF17, IPO5, KIF1C, FMO5, TRMT1L, QTMAN, IAH1, TNPO3, ARHGAP24, DHFR2, INPP5D, TRPM6, ADAM23, ABCC9, YOD1, MAEL, EXOSC2, CHCHD2, RERG, MAP7, PHLDB1, IFIT1, IMMP2L, DCAF6, HK1, ASS1, C12orf76, S100A10, EMP2, LINGO2, ZNF692, FAHD1, ARL4C, SMN1, UBE2L6, BABAM2, ELOC, RGS7BP, LCP1, PGAM1, CLOCK, CLUL1, DYNC1I1, JAKMIP1, LHX6, VDAC2, TNFAIP3, GREM1, ACAT2, ZNF749, PPP1R9A, BROX, SLIT2, DENND1B, HLA-DRA, WHRN, GJA1, STAT1, CALB1, P4HA1, ALG8, PIK3R3, GNA15, LAMTOR3, AGL, HIP1R, MCHR1, PI16, KCNH8, THOC7, CCDC66, PTPRM, RBM6, CERCAM, USO1, CADPS2, PPIH, BZW2, CLASRP, ZNF536, CISD2, SLC16A1, OSBPL8, HMGB2, JAG1, CCNDBP1, CNST, TPMT, HSPB3, GALNT13, SYNJ1, MTHFD2, TTLL3, SIRAL1, CYLD, PIK3CA, SLC25A26, ZFHX2, TGFB3, ADAMTS14, ARHGEF3, KCMF1, EIF3E, TSPAN9, PDE10A, PABPC1, NFKBIZ, NCF2, MARCHF11, KIT, MYO15B, ZFPM2, COPS5, TMEM70, FAM90A1, RTRAF, TMPRSS5, WASHC1, TXNDC16, ITGB2, DPP4, TTR, CTR9, RBM18, TMEM242, SKIC8, C1orf53, TYROBP, UBXN8, RWDD3, ZNF385D, ERO1A, ERBB3, DNAJC19, LAPTM4B, KRAS, DNM2, MSR1, TLR2, CHRFAM7A, SLC39A10, PDK1, STXBP5L, SHC4, TSPYL5, METTL23, CRH, DLX5, CNR1, PCK1, CTXN3, BAG4, ADORA2B, CAPZA2, PREX2, GSTM2, GSTCD, CNTN1, DYRK1A, C9orf57, WDR74, CPB2, MRPL28, CPD, NR4A3, HNRNPA1, GTF2H1, RPS12, DCPH1, SUB1, C10orf88, SDR16C5, NLGN1, GPR137C, EEIG2, CXCL12, NBAS, SDHAF4, TC2N, HIP1, GSTT1, RAB30, SLC44A5, EXO1, TRPM3, CES4A, FRYL, LIN9, AMACR, CEBPD, DNAH17, SBNO1, BHLHE40, SESTD1, THG1L, HDAC9, TRHDE, CITED2, ESRRG, PIEZO1, TAP1, UBAP2L, VLDLR, ENPP6, LYG2, TPST1, RILPL1, TMEM169, OLR1, SLITRK3, SLC2A3, C8orf34, DBP, PRUNE1, IDI1, HENMT1, ZDHHC6, LMBRD1, KCNH7, ETFRF1, PRDX3, SRGN, LAIR1, RGS7, BET1, CCNL2, PNOC, DPCD, GABRA1, PIK3IP1, MDH1, HIVEP2, HERC6, NRIP1, GABRA4, AMIGO2, RGS11, HPCAL4, B4GALT6, THAP12, KIF3A, DRC8, RASGRF1, CYB5B, PAPSS2, EGR2, GCC2, ATP5PB, CCKBR, KLK7, KLF10, HAUS2, ARPC1B, LIPG, PPP6C, DPM1, TBC1D2, MAN2C1, H1-1, CNOT6L, TMOD1, WDR47, RPF1, LSM7, STAU2, RAB3B, USP10, TNFRSF25, PNP, AKR1A1, SPATA7, CYBA, GPR176, BCL2A1, FAM110B, PTPN4, ARHGEF25, DTX2, CRYGS, BNIP3L, HLA-DPA1, RPP40, EGR3, SLC39A14, METAP1, APOBEC3C, FABP5, PDE8A, DDX10, ACO1, SLC35E3, ITGA2, REP15, RPF2, EIF3D, RCAN2, TLR6, CPLX1, FAM86B1, ZNF714, RAE1, SLC47A1, KCNJ2, SEC61G, MAN1A1, CPEB3, CDH13, CCL4, CFAP97, SOCS3, NUDCD2, ZNF846, DPP10, HSD17B8, ADGRL3, ATP5PD, SORCS3, GBE1, SUMO1, ARMC10, ATP6V1H, KLHL7, MOCS2, ASNSD1, SLC5A4, SLC35D2, SUMO3, ZDBF2, STEAP4, SPHKAP, DMAC2, HLA-DQA2, CPSF3, NCOA2, H1-6, LMBR1, ZWILCH, PHLDA1, MTMR6, ST8SIA4, NFIL3, EPHA6, MX2, PITPNA, LRRC49, MR1, CENATAC, MCM6, CYRIB, DPP8, VEGFA, PIP5K1B, GABRA2, RTKN, SUN2, WDR3, CYTIP, PRKG2, FLT3, GET1, CCNC, CDC42SE2, ADCY2, XPOT, KDM3A, LONRF2, PTPN12, ACSL5, GABARAPL2, NR1D2, PCID2, CNTNAP5, MICALL2, CA12, DAAM2, FLOT2, LYPD6, TXNDC17, DOCK8, PTPRO, ZNF577, ZNF431, CHGB, KCNE4, CTSC, ESD, FXYD7, AFTPH, NXPH2, FTO, ARRDC3, SLC16A6, STMN2, EPHA4, PDPN, ECT2, NUP37, PDE6B, PWP1, PLCG1, RAMAC, SRRM2, SULF1, NSA2, CYP4X1, MCTP1, QSER1, FCGR2A, MAN2A2, LDLR, SDCBP, NBEA, GDI2, NDUFAF4, TMEM63A, SLC22A3, PPM1E, GRN, ERVMER34-1, BMPR2, RRM1, PLK4, HORMAD1, CORO6, LYPLA1, HMGCR, NCKAP1L, HSD17B12, LCLAT1, IFT88, EBPL, DOCK5, FERMT3, PSMC6, IFIH1, PNPLA8, BIRC3, STRBP, MTMR9, KBTBD12, IQGAP2, PTCH2, SLPI, AAGAB, CHL1, BPNT2, BABAM1, LANCL1, BRMS1L, IER3, SLC45A4, C17orf75, TRPV2, ARF5, NREP, SESN3, DNAJC18, MORN5, STAMBPL1, GNB3, LYN, ATXN10, NXPH1, SPACDR, COPS7A, CSRNP1, GRIA4, LGMN, PBOV1, PSMD14, HSD17B3, TMEM182, ARL1, ARL5B, JCHAIN, MAPK9, DCLK3, OSTF1, ARPC1A, H1-3, SPG21, TMEM132C, MRPS30, TTC19, MAP4K4, DCTN6, ADSL, REEP1, NIF3L1, TDRD7, GABRB1, NRXN3, COP1, RIMS1, FAT1, CRBN, CDK14, CLDN6, CHCHD7, RSBN1, CATSPER2, TOP1, KIAA1755, UNC5D, POLR1D, RMI1, FRZB, CAPRIN1, ADM, MOV10, UROS, C11orf87, FBXL2, PLEKHG3, HOMER1, C2orf80, LRRFIP1, RNF213, TRA2A, COL6A3, RORA, RMND5A, RWDD2B, ARCN1, CTNNB1, CCDC169, TMC6, TRERF1, LHX4, DOCK2, KCNV1, MICAL1, GAD1, PCSK1, DUSP1, ZNF83, CD69, ARL8B, SCAI, PLD5, DYNC1LI1, FAM174A, HBS1L, PLXNB1, UTP4, PRKCD, SLC43A2, EIF4E2, NPAS4, NF1, KLHL11, PCBP4, EFNA1, ATF3, PYGL, RPL39L, SLC16A3, TAC1, NME7, TNPO1, RAN, CCNY, IRF9, RNF145, SEMA4D, ZMAT4, ANKRD22, AGAP4, VIP, FBLN5, HLA-DPB1, MYO1B, LCP2, CSF1R, ZBED4, HSPA4L, SLC32A1, PLOD3, NNMT, GPR146, RBCK1, ZNF276, H1-4, KDELR2, TMEM165, TRIM23, OXSM, SLC49A4, NR4A2, SMYD2, BEND5, STARD4, CEP164, ODC1, TRIM25, SLC1A1, GDPD3, RAP1GDS1, TGFBR1, TRIM37, CD44, RIOK1, SLC8A1, SNX29, RNF175, CDH8, LGALSL, C12orf75, GABRB3, PLAA, ZNHIT3, COX17, SCOC, TPX2, SLC45A2, A4GALT, PAK1IP1, NKX2-2, RIPPLY2, CD83, SLC15A3, PAK5, OXR1, PRPF39, MAP2K4, RGS9, ITGA7, PTH2R, PLEKHH1, LDB3, SLC2A5, CDYL2, MANEA, RAET1E, SERPINI1, RUVBL1, KCNIP4, RXFP1, YAE1, NAMPT, ELP4, C11orf71, ATP6V1A, IGSF6, RAPGEF4, LENG8, KANK1, HOPX, EIF2A, MYO5A, FZD3, AGPAT5, GATD3, SNRNP70, FIG4, APOLD1, DOK5, HEY1, NEGR1, KIAA0040, GLS, CCNG2, PENK, SETD7, PAPOLG, ZNF681, PTPN6, FOSB, THBD, CHODL, OSMR, TBPL1, INPP5A, PRICKLE1, MRPS35, ISG15, DCTPP1, PAK1, PPP3R1, BZW1, NOD2, PCDHB2, PPIA, ST3GAL6, PIGP, TAF1B, ZNF347, HCAR3, BUD31, CYBRD1, BBS7, CDK5, CCDC57, FOXP2, SYTL3, MINDY1, SLC16A7, BICC1, LDHA, TRIM22, ZNF514, HSPA13, ATP5F1A, MOB1A, CDC42SE1, MRPL39, DCTN4, PGM5, FBXO34, THSD7A, LRRC28, ANKRD46, DMPK, SKAP2, MCL1, FLG, BLM, ANKMY2, GNG4, IFT52, MBD2, CHSY3, PRKAB2, NRBP2, PCMT1, LMLN, CAMK2D, DDB2, XRCC6, CORO1A, TM6SF1, HLA-DMA, DLD, TREH, NDUFAF2, CMPK1, ANO10, PTDSS1, SSR2, GJB2, VCPIP1, JAM2, UBE2J1, STXBP6, EPHA5, SERHL2, MDGA2, FOSL2, MGAT4A, ST6GAL2, RPS29, NFYB, GLCE, MARCHF5, MRPL1, ALKBH2, COPS4, ZCCHC10, FBXO9, GIGYF1, NR1D1, TIPARP, MRPL33, GSTM1, PCDHB8, GGNBP2, FBXO28, NR3C2
